Paper: PMC5963723
Source: Rummagene, which extracts columns of genes from supplementary tables. Genes are given as human symbols even where the study used another organism, and not in the table's order.

Column: v1.xml-Table_1-Name
Genes (6): CALCOCO2 NBR1 OPTN TAX1BP1 TOLLIP WDFY3
